Paper: PMC11372814
Gene lists read by software from the paper's tables and supplementary files (Rummagene). Names were converted to human gene symbols, whatever the organism studied; row order is not kept.

Column: BLOODA_ADV-2023-011506-mmc1.xls-Granul_vs_EBV_pos-Gene
Genes (100): IL23R CD247 C3 ICAM4 CCR4 CXCL10 DUSP4 BID CXCL3 MEF2C IL6R LILRA5 CXCR6 IL7 IL12RB2 CXCL6 FOXP3 SMAD2 IFITM1 GZMB XCL2 IL2RA CCR2 CX3CL1 IL1R1 IL1RN IL11 IFNL1 FCGR1A SELL IL2RB KLRC2 IL13RA2 ATF2 CCL20 KLRK1 IL18R1 CD3D IL18RAP CXCR1 TLR4 S100A12 IL7R SOCS1 CCR3 CD209 RORC CXCR2 F13A1 SERPINB2 TREM2 S100B CTSG IL10 CXCL5 LBP LAIR2 CXCR3 CD1C SIGLEC1 LIF CCL22 NOD2 KLRF1 CD8B CD55 FPR2 CXCL14 ULBP2 CCL13 IL1A IL1B CDH1 ITK IL21R THBS1 ITGB3 CLEC7A CCL18 CD160 CCL23 CD3G CCL4 STAT4 CCL11 TREM1 SLAMF7 SH2D1B CCL14 CCR9 GATA3 F2RL1 CD80 CD36 CCR5 IL11RA CSF1 FAS KIR3DL2 CXCL2

Column: BLOODA_ADV-2023-011506-mmc1.xls-EBV_pos_vs_EBV_neg-Gene
Genes (116): MAPK3 CXCR2 CASP10 IL2 IL15 ITGA6 IL4 CR2 IL1R2 ITGA2B TNFSF12 CCL20 S100B TYK2 IFNG AICDA CD79A PSMB8 CLU FCGR1A IL18RAP MAPK8 ITGB3 TLR5 TNFRSF8 IRGM IL4R TNFRSF11B CD55 MEFV LILRA1 IL18R1 LBP S100A12 CCL16 CCR2 IL1A LY96 LIF CCL22 RELA CD81 CXCL12 NFKBIA ANXA1 CXCL6 IL1B CTSW PTGS2 FPR2 CD9 IL22RA1 IL13 BID IL6R HLA-A RORC CXCR1 IL26 IL24 RELB LYN CD209 IL21 OSM AIRE XCL2 IFIT2 IL23R CCL11 IRF4 BLNK IL12RB2 CXCL5 CXCL3 IL7 CCL3 XCR1 CD8B CLEC7A NCAM1 PECAM1 STAT4 JAK3 CCR9 PTPRC IL13RA2 LILRA4 IL11 CCL23 CCL26 CXCL16 CX3CR1 ICOS IL1RN IRF1 CCR3 IFI35 IL32 RIGI CCR4 IFNA7 FOXP3 SYK LILRA5 F2RL1 GATA3 IL23A CCL15 ATF1 IL11RA CCRL2 TNFRSF10C FN1 PRKCD SAA1

Column: BLOODA_ADV-2023-011506-mmc1.xls-Granul_vs_EBV_neg-Gene
Genes (29): ATF2 ATF1 TLR4 EP300 IL4 CAMP CD1D SOCS1 LY86 IFITM1 IL7R SMAD2 IL26 F13A1 BLNK RELB PLAU IL1R1 ENTPD1 CD40LG KLRK1 CXCL2 MEF2C MAPK3 CD247 ANXA1 LYN CD80 C3

Column: BLOODA_ADV-2023-011506-mmc4.pdf-0-Unnamed_0
Genes (19): FBXO11 MYC TCF3 JAK3 PTEN RHOA DDX3X BRAF CCNF CDKN2A H1-4 TP53 SETD2 GNA13 ID3 CHD8 ARID1A SMARCA4 KMT2D
